Paper: PMC11489550
Gene lists read by software from the paper's tables and supplementary files (Rummagene). Names were converted to human gene symbols, whatever the organism studied; row order is not kept.

Column: mmc1.pdf-3-Target; mmc2.pdf-11-Target
Genes (6): CIITA, B2M, FKBP1A, CD19, CD3E, NCOR2
